Paper: PMC11593658
Source: Rummagene, which extracts columns of genes from supplementary tables. Genes are given as human symbols even where the study used another organism, and not in the table's order.

Column: ijms-25-11957.nxml-Table_1-Gene_Symbol
Genes (45): ANLN, ARID4B, BCAS1, CD44, DDX5, DLG1, DST, EIF4A2, EIF4G2, EPB41L2, ERBIN, FGF1, FIP1L1, GLIS3, HMGN1, HNRNPH3, ITSN1, LRRC63, MACF1, MAP4, MAP4K4, MBP, NAP1L1, NCAM1, NCOA6, NDRG2, PICALM, PRDM2, PTK2, PTPN11, PTPRD, PXK, QKI, RBM39, RPL7A, SHTN1, SLTM, SMARCC2, SORBS1, SPECC1, TLE4, TMEM165, WAC, ZNF207, ZNF638

Column: ijms-25-11957.nxml-Table_2-CA_vs_NAWM_S9
Genes (8): ARHGAP21, CNTN1, HSP90AA1, MARCHF1, PCDH9, SLC1A2, SLCO1A2, UGT8
